Source: Rummagene, which extracts columns of genes from supplementary tables. Genes are given as human symbols even where the study used another organism, and not in the table's order.

Genes (6): ABCA1, FURIN, NFAT5, RBM12B, RRAGD, WIPI2
Column: mmr-22-02-0620.nxml--mRNA
Caption: further confirmed the prediction that the MALAT1/miR-129-5p/NFAT5 axis was significantly associated with colon cancer (**Table II**)  Extracted lncRNA-miRNA-mRNA interaction pairs that require verificationNFAT5RBM12BABCA1RRAGDWIPI2FURIN

Paper: PMC7339803
